Paper: PMC4159649
Source: Rummagene, which extracts columns of genes from supplementary tables. Genes are given as human symbols even where the study used another organism, and not in the table's order.

Column: zjw2277.pdf-2-Unnamed_0
Genes (10): ATP1A1 CFTR KCNN4 SLC12A2 SLC26A3 SLC4A1 SLC4A7 SLC9A1 SLC9A2 SLC9A3

Column: supp_M114.040204_mcp.M114.040204-1.xlsx-Table_S1-Unnamed_2
Caption: Supplemental Data
Genes (2380): A1BG AAAS AARS1 ABCB1 ABCB10 ABCB6 ABCB7 ABCB8 ABCC1 ABCC10 ABCC12 ABCC3 ABCC4 ABCD1 ABCD3 ABCD4 ABCE1 ABCF1 ABCG2 ABHD12 ABHD16A ABHD17B ABHD17C ABHD3 ABHD6 ABO ABRACL ACAA1 ACAA2 ACAD10 ACAD9 ACADS ACADSB ACADVL ACAT1 ACBD5 ACE2 ACLY ACO1 ACO2 ACOT1 ACOT11 ACOT9 ACOX1 ACOX3 ACP2 ACP3 ACSF2 ACSL1 ACSL3 ACSL4 ACSL5 ACSM3 ACSS2 ACTB ACTBL2 ACTC1 ACTG1 ACTN1 ACTN4 ACTR1A ACTR1B ACTR2 ACTR3 ACVR2A ADAM10 ADAM15 ADAM9 ADAR ADCK1 ADCK5 ADD1 ADD3 ADH1C ADH5 ADPGK ADRA2A AFDN AFG3L2 AGK AGPAT1 AGPAT2 AGPAT3 AGPAT4 AGPAT5 AGPS AGR2 AGR3 AGTRAP AHCTF1 AHCY AHNAK AHSA1 AHSG AIFM1 AIFM2 AIMP1 AK2 AK3 AKAP1 AKAP7 AKR1B10 ALB ALCAM ALDH18A1 ALDH1A1 ALDH1B1 ALDH2 ALDH3A2 ALDH5A1 ALDH6A1 ALDH9A1 ALDOA ALDOC ALG1 ALG11 ALG12 ALG2 ALG3 ALG5 ALG6 ALG9 ALOX5AP ALPI AMFR AMN ANK1 ANKFY1 ANKRD22 ANO10 ANO9 ANPEP ANTXR2 ANXA1 ANXA11 ANXA13 ANXA3 ANXA4 ANXA5 ANXA6 ANXA7 AOC3 AP1B1 AP1G1 AP1M2 AP2A2 AP2B1 AP2M1 AP3B1 AP3D1 APAF1 APEH API5 APLP2 APMAP APOA1 APOA2 APOB APOBR APOC3 APOL2 APOO APOOL APP APPL2 APRT ARCN1 AREL1 ARF4 ARF5 ARF6 ARFGAP1 ARFGEF1 ARFGEF2 ARFRP1 ARHGAP1 ARHGDIA ARHGEF10L ARHGEF16 ARL1 ARL15 ARL6IP1 ARL6IP5 ARL6IP6 ARL8A ARL8B ARMC1 ARMC10 ARMCX3 ARPC1B ARPC2 ARPC3 ARPC4 ARSD ARSL ARV1 ASAH1 ASCC3 ASPH ASS1 ATAD1 ATAD3A ATAD3B ATIC ATL1 ATL2 ATL3 ATP10B ATP10D ATP11B ATP11C ATP13A1 ATP13A3 ATP13A4 ATP1A1 ATP1B1 ATP1B3 ATP2A2 ATP2A3 ATP2B1 ATP2B3 ATP2B4 ATP2C1 ATP2C2 ATP5F1A ATP5F1B ATP5F1C ATP5ME ATP5MF ATP5MG ATP5MK ATP5PB ATP5PD ATP5PO ATP6AP1 ATP6AP2 ATP6V0A1 ATP6V0A2 ATP6V0D1 ATP6V1B2 ATP6V1C1 ATP6V1E1 ATP6V1H ATP7A ATP8A1 ATP8B1 ATP9A ATP9B AUP1 B2M B3GALT5 B3GAT3 B3GNT3 B3GNT6 B3GNT7 B3GNT8 B4GALNT2 B4GALNT3 B4GALT1 B4GALT4 B4GALT7 BAK1 BASP1 BAX BCAP29 BCAP31 BCAS1 BCL2 BCL2L1 BCL2L13 BCL2L15 BCS1L BDH1 BDH2 BEST2 BET1 BET1L BLTP1 BLTP2 BNIP1 BPNT1 BPNT2 BRI3BP BSG BST2 BTN3A3 BTNL8 BUB3 C1GALT1 C1GALT1C1 C1QBP C2CD2 C2orf72 C3 C3orf52 C6orf120 C6orf47 C6orf89 CA1 CA12 CA2 CA4 CACFD1 CAD CALM1 CALML5 CALR CAMK2D CAMSAP1 CAND1 CANT1 CANX CAP1 CAPG CAPN1 CAPN2 CAPN5 CAPZA1 CAPZA2 CAPZB CARD19 CARM1 CASD1 CASP14 CAT CAV1 CAV2 CBR1 CCAR2 CCDC167 CCDC47 CCDC51 CCDC90B CCPG1 CCT2 CCT3 CCT4 CCT5 CCT6A CCT7 CCT8 CD151 CD163L1 CD177 CD320 CD36 CD44 CD46 CD47 CD55 CD58 CD59 CD63 CD74 CD81 CD9 CD99 CDC42 CDC50A CDC50B CDCP1 CDH1 CDH17 CDHR2 CDHR5 CDIPT CDKAL1 CDS1 CDS2 CDSN CEACAM1 CEACAM5 CEACAM6 CEACAM7 CELA3A CELA3B CEMIP2 CENPV CEPT1 CERS2 CERS6 CES2 CFL1 CFTR CHCHD3 CHCHD6 CHDH CHMP4A CHMP4B CHMP5 CHMP6 CHPT1 CHST5 CIAO2A CIB1 CISD1 CISD2 CISD3 CKAP4 CKB CKMT1A CLCA1 CLCA4 CLCC1 CLCN2 CLCN3 CLDN12 CLDN3 CLDN7 CLDN8 CLDND1 CLIC1 CLINT1 CLMN CLN8 CLPTM1 CLPTM1L CLRN3 CLTB CLTC CLU CMAS CMPK1 CNDP2 CNEP1R1 CNNM2 CNNM3 CNNM4 CNOT1 CNP CNTRL COA1 COA3 COG1 COL12A1 COL17A1 COL1A1 COL1A2 COL3A1 COL4A1 COL4A2 COL4A5 COL6A1 COL6A2 COL6A3 COMT COMTD1 COPA COPB1 COPB2 COPG1 COPG2 COPS3 COPS5 COPZ1 COQ3 COQ8A CORO1B CORO1C CORO7 COX10 COX11 COX15 COX17 COX18 COX20 COX4I1 COX5A COX5B COX6B1 COX6C COX7A2 COX7A2L COX7C COX8A COXFA4 COXFA4L3 CPAP CPB1 CPD CPE CPM CPNE3 CPT1A CPT2 CRACR2A CRELD1 CRLS1 CS CSE1L CSK CSRP1 CSTA CSTB CSTF3 CTDSP1 CTDSPL CTNNA1 CTNNA2 CTNNB1 CTNND1 CTRC CTSA CTSB CTSD CTSS CTSZ CUX1 CUZD1 CWH43 CXADR CYB561 CYB561D2 CYB5A CYB5B CYB5R1 CYB5R3 CYBA CYBB CYBRD1 CYC1 CYCS CYP20A1 CYP27A1 CYP2C18 CYP2J2 CYP2S1 CYP3A5 CYP4F11 CYP4F12 CYP4F2 CYP51A1 DAD1 DAG1 DAGLB DAP3 DARS1 DBF4 DCAKD DCD DCTN1 DCTN2 DDOST DDR1 DDRGK1 DDX1 DDX17 DDX21 DDX23 DDX28 DDX39B DDX46 DDX5 DDX50 DDX60 DECR1 DEFA5 DEK DERL1 DERL2 DES DGAT1 DGLUCY DHCR24 DHCR7 DHODH DHRS1 DHRS13 DHRS3 DHRS7 DHRS7B DHRS9 DHRSX DHX15 DHX9 DIAPH1 DIPK2A DKC1 DLAT DLD DLG1 DLST DMAC2L DMBT1 DMD DNA2 DNAJA1 DNAJA2 DNAJB11 DNAJB12 DNAJB14 DNAJC1 DNAJC10 DNAJC11 DNAJC13 DNAJC14 DNAJC16 DNAJC19 DNAJC25 DNAJC30 DNAJC5 DNM1L DNM2 DOCK5 DOP1B DPM1 DPM3 DPP4 DPY19L1 DPY19L4 DRG1 DSC1 DSC2 DSG1 DSG2 DSP DSTN DTX3L DUOX2 DYNC1H1 DYNC1LI2 DYNLL1 EBP ECE1 ECH1 ECHDC1 ECHS1 ECI1 ECI2 ECPAS ECSIT EEF1B2 EEF1D EEF1G EEF2 EFCAB14 EFNB1 EFNB2 EFTUD2 EGFR EHD1 EHD2 EHD4 EHHADH EI24 EIF2AK3 EIF2S1 EIF3A EIF3C EIF3E EIF3H EIF3K EIF3L EIF4A3 EIF4G1 ELAPOR1 ELMOD2 ELN ELOVL1 ELOVL7 EMC1 EMC10 EMC3 EMC4 EMC6 EMC7 EMC8 EMD EMILIN1 ENDOD1 ENO1 ENPP3 ENPP4 ENTPD4 ENTPD5 ENTPD6 ENTPD8 EPB41L2 EPB41L3 EPB41L4B EPB41L5 EPB42 EPCAM EPHA1 EPHA2 EPHB2 EPHX1 EPHX2 EPPK1 EPRS1 EPS8 EPS8L1 EPS8L3 EPX ERAP1 ERBB2 ERBB3 ERG28 ERGIC1 ERGIC2 ERGIC3 ERLIN1 ERLIN2 ERMP1 ERN2 ERP29 ERP44 ESD ESRP1 ESYT1 ESYT2 ETF1 ETFA ETFB ETFDH ETHE1 ETNK1 EWSR1 EXD2 EXOG EZR F11R F3 FA2H FAAH FABP1 FABP5 FAF2 FAHD1 FAM120A FAM162A FAM171A1 FAM174A FAM177A1 FAM184B FAM186A FAM20B FAM234A FAM3A FAM3B FAM3C FAM3D FAM8A1 FAR1 FAR2 FARP2 FARSA FARSB FAS FASN FASTKD1 FASTKD4 FASTKD5 FAT1 FBL FBLIM1 FBN1 FCER1G FCGBP FCGRT FDFT1 FDXR FER1L6 FERMT1 FERMT3 FGA FGB FGG FH FHL1 FHL2 FITM2 FKBP11 FKBP8 FLG2 FLII FLNA FLNB FLNC FLOT1 FLOT2 FLVCR1 FMO4 FMO5 FN1 FN3K FNDC3A FNDC3B FRK FRRS1 FSIP2 FTH1 FTL FTSJ3 FUNDC2 FUT4 FUT6 FUT8 FXYD3 FZD1 G6PC3 GAA GAK GAL3ST2 GALNT1 GALNT10 GALNT12 GALNT2 GALNT3 GALNT4 GALNT5 GALNT6 GALNT7 GALNT8 GANAB GAPDH GART GATD3 GBA2 GBF1 GBP1 GCG GCN1 GCNT1 GCNT3 GDAP1 GDE1 GDI2 GDPD1 GDPD2 GDPD3 GET3 GET4 GFM1 GFPT1 GGCX GGT6 GHDC GHITM GIMAP1 GIMAP5 GINM1 GLB1L2 GLCE GLG1 GLIPR2 GLOD4 GLS GLT8D1 GLTP GLYR1 GMDS GNA11 GNA13 GNAI1 GNAI2 GNAI3 GNAQ GNAS GNB1 GNB2 GNG10 GNG12 GNG2 GNG5 GNPAT GNPTAB GOLGA5 GOLGA7 GOLGB1 GOLIM4 GOLM1 GOLM2 GOLPH3 GOLT1B GOSR1 GOSR2 GOT1 GOT2 GP2 GPA33 GPAA1 GPC4 GPD1L GPD2 GPI GPR107 GPR108 GPRC5A GPRC5C GRAMD2B GRAMD4 GRHPR GSDMB GSDMD GSN GSTK1 GSTO1 GSTP1 GTPBP1 GTPBP6 GUCY2C GYG1 GYS1 H1-0 H1-2 H1-3 H1-4 H1-5 H4C1 HACD3 HACL2 HADH HADHA HADHB HBA1 HBB HCCS HDHD3 HDLBP HEPACAM2 HEPH HERC4 HERPUD1 HHLA2 HIBCH HIGD1A HIGD2A HINT3 HK1 HK2 HLA-A HLA-B HLA-C HLA-DMA HLA-DMB HLA-DPA1 HLA-DPB1 HLA-DQA2 HLA-DQB1 HLA-DRA HLA-DRB1 HLA-DRB4 HLA-E HLA-F HLA-G HM13 HMGCL HMGCR HMGCS2 HMOX1 HMOX2 HNRNPA2B1 HNRNPA3 HNRNPD HNRNPF HNRNPH3 HNRNPK HNRNPL HNRNPM HNRNPR HNRNPU HNRNPUL2 HOXA7 HP1BP3 HPGD HRG HS2ST1 HSD11B2 HSD17B10 HSD17B11 HSD17B12 HSD17B2 HSD17B4 HSD17B7 HSD17B8 HSD3B7 HSDL1 HSDL2 HSP90AA1 HSP90AB1 HSP90B1 HSPA1A HSPA2 HSPA4 HSPA5 HSPA8 HSPA9 HSPB1 HSPD1 HSPE1 HSPG2 HTATIP2 HTT HYOU1 IARS2 ICMT IDH1 IDH2 IDH3A IDH3B IER3IP1 IFI27 IFNGR1 IGF1R IGF2R IGSF9 IL10RB IL1R2 ILF2 ILF3 ILK IMMT IMPDH2 INF2 INSR IPO5 IQGAP1 IQGAP2 ISOC2 IST1 ITFG1 ITGA1 ITGA2 ITGA3 ITGA6 ITGAV ITGB1 ITGB2 ITGB4 ITGB5 ITGB6 ITLN1 ITM2B ITM2C ITPR2 ITPR3 IVD IYD JAGN1 JAK1 JCHAIN JUP KARS1 KCNK5 KCNN4 KDSR KHDRBS1 KHSRP KIAA0319L KIAA2013 KIDINS220 KIF13B KIF5B KPNA1 KPNA3 KPNA6 KPNB1 KPRP KRAS KRT1 KRT10 KRT13 KRT14 KRT16 KRT17 KRT18 KRT19 KRT2 KRT20 KRT31 KRT33A KRT33B KRT4 KRT5 KRT6A KRT6B KRT6C KRT77 KRT78 KRT79 KRT8 KRT80 KRT9 KRTCAP2 KRTCAP3 KTN1 L2HGDH LAMA5 LAMB2 LAMC1 LAMP1 LAMP2 LAMTOR1 LAMTOR4 LAP3 LARS1 LASP1 LBR LCLAT1 LCP1 LDHA LDHB LDLR LEMD2 LEMD3 LETM1 LGALS1 LGALS3 LGALS3BP LGALS4 LGALS9 LGR4 LHFPL2 LIMA1 LLGL2 LMAN1 LMAN2 LMAN2L LMBRD1 LMBRD2 LMF2 LMNA LMNB1 LMNB2 LMOD3 LMTK2 LNPEP LONP1 LPCAT1 LPCAT2 LPCAT3 LPCAT4 LPGAT1 LPP LRATD2 LRBA LRP1 LRP10 LRPPRC LRRC1 LRRC19 LRRC57 LRRC59 LRRC8A LRRC8D LSR LSS LTA4H LTF LUC7L2 LUC7L3 LY75 LYN LYPLA1 LYPLAL1 M6PR MACO1 MACROD1 MACROH2A1 MACROH2A2 MAGT1 MAL2 MAN1A1 MAN1A2 MAN1B1 MAN2A1 MANBAL MANSC1 MAOA MAOB MAP2K1 MAP2K2 MAPK1 MAPK3 MARCHF5 MARCHF6 MARCKS MARCKSL1 MARVELD2 MATR3 MAVS MBNL1 MBOAT1 MBOAT2 MBOAT7 MBTPS2 MCCC1 MCCC2 MCL1 MCTP2 MCU MCUB MDH1 MDH2 MEP1A MEP1B MFF MFN1 MFN2 MFSD6 MGAT1 MGAT2 MGAT4A MGAT4B MGAT5 MGLL MGRN1 MGST1 MGST2 MGST3 MIA2 MIA3 MICAL2 MICOS10 MICU1 MICU2 MIF MIGA1 MIMS1 MISP MLEC MME MMGT1 MMS19 MMUT MOGAT2 MOGAT3 MOGS MON2 MOSPD2 MPC2 MPDU1 MPZL1 MPZL2 MROH1 MRPL1 MRPL11 MRPL13 MRPL15 MRPL16 MRPL17 MRPL18 MRPL2 MRPL20 MRPL21 MRPL22 MRPL23 MRPL28 MRPL3 MRPL34 MRPL35 MRPL37 MRPL4 MRPL43 MRPL44 MRPL45 MRPL47 MRPL53 MRPL9 MRPS14 MRPS15 MRPS16 MRPS17 MRPS22 MRPS25 MRPS27 MRPS34 MRPS5 MRPS7 MRS2 MST1R MT-ATP6 MT-ATP8 MT-CO2 MT-ND1 MT-ND3 MT-ND4 MT-ND5 MTARC1 MTARC2 MTCH1 MTCH2 MTDH MTFP1 MTHFD1 MTX1 MTX2 MUC1 MUC12 MUC13 MUC16 MUC2 MUC4 MUC5B MUL1 MVP MYADM MYBBP1A MYH1 MYH11 MYH14 MYH9 MYL6 MYO15B MYO18A MYO19 MYO1A MYO1B MYO1C MYO1D MYO1E MYO5B MYO5C MYO6 MYO7B MYO9B MYOF MYORG NAA60 NAALADL1 NAALADL2 NAMPT NANS NAPA NAPRT NARS1 NAT10 NBAS NCBP1 NCEH1 NCLN NCSTN NDC1 NDFIP1 NDRG1 NDRG2 NDRG3 NDUFA10 NDUFA11 NDUFA12 NDUFA13 NDUFA3 NDUFA6 NDUFA7 NDUFA8 NDUFA9 NDUFAB1 NDUFAF1 NDUFAF2 NDUFAF4 NDUFB1 NDUFB10 NDUFB11 NDUFB3 NDUFB4 NDUFB5 NDUFB6 NDUFB7 NDUFB8 NDUFB9 NDUFC2 NDUFS1 NDUFS2 NDUFS3 NDUFS7 NDUFS8 NDUFV1 NDUFV2 NECTIN2 NEMP1 NFXL1 NHERF1 NIBAN2 NIPSNAP2 NLRX1 NME3 NNT NOMO1 NOP56 NOP58 NOS2 NOTCH4 NOX1 NPC1 NPM1 NPTN NRAS NSDHL NSF NSUN6 NT5C3A NT5E NTPCR NUBP2 NUBPL NUCB1 NUCB2 NUCLEOLIN NUMA1 NUP133 NUP155 NUP160 NUP188 NUP205 NUP210 NUP88 NUP93 NXPE1 NXPE4 OAS1 OCIAD1 OCIAD2 OCLN ODR4 OGDH OGFOD3 OLFM4 OMA1 OPA1 ORAI1 ORMDL3 OSBP OSBPL8 OSTC OTOP2 OTULINL OXA1L OXCT1 OXSR1 P2RX4 P4HB PA2G4 PADI2 PAFAH1B1 PAICS PAM16 PAPSS2 PARL PARP1 PARP14 PARP16 PARP4 PARP9 PBXIP1 PC PCBP1 PCCA PCCB PCDH1 PCK1 PCK2 PCNA PCSK1 PCSK5 PCSK7 PCYOX1 PDCD11 PDCD4 PDCD6IP PDE12 PDF PDHA1 PDHB PDHX PDIA3 PDIA4 PDIA6 PDLIM5 PDLIM7 PDSS2 PDXDC1 PDZD8 PEBP1 PET100 PEX1 PEX11B PEX12 PEX13 PEX14 PEX16 PEX26 PEX3 PEX6 PFKL PFKP PFN1 PGAM1 PGAM5 PGAP1 PGAP2 PGAP4 PGD PGK1 PGM1 PGRMC1 PGRMC2 PHB1 PHB2 PICALM PIEZO1 PIGA PIGB PIGG PIGK PIGN PIGO PIGR PIGS PIGT PIGU PIGX PIP PIP4P1 PISD PITPNB PKM PKP2 PKP3 PLCD3 PLD1 PLD2 PLEC PLG PLGRKT PLIN3 PLP2 PLPP1 PLPP2 PLPP6 PLS1 PLSCR1 PLXNA2 PLXNB2 PNKD PNP PNPLA6 POF1B POLR2A POMGNT1 POMK PON2 PON3 POR POSTN PPA1 PPA2 PPIA PPIB PPP2R1A PRAF2 PRDX1 PRDX2 PRDX3 PRDX5 PRDX6 PREB PRG2 PRG3 PRKAA1 PRKAR1A PRKAR2A PRKCD PRKDC PROM1 PROM2 PRPF19 PRPF6 PRPF8 PRSS3 PRSS8 PRXL2A PSEN1 PSMA2 PSMA3 PSMA4 PSMA5 PSMA6 PSMB1 PSMB10 PSMC1 PSMC2 PSMC3 PSMC5 PSMC6 PSMD1 PSMD12 PSMD13 PSMD3 PSME1 PSME2 PTBP1 PTCD3 PTDSS2 PTGES2 PTGFRN PTGS1 PTMA PTP4A1 PTPMT1 PTPN1 PTPN2 PTPN6 PTPRC PTPRF PTPRG PTPRH PTPRJ PTPRK PTRH2 PTTG1IP PVR PYCR2 PYGB QSOX1 QSOX2 RAB10 RAB12 RAB13 RAB14 RAB15 RAB17 RAB18 RAB19 RAB1A RAB20 RAB21 RAB22A RAB24 RAB25 RAB27A RAB27B RAB29 RAB2A RAB2B RAB31 RAB32 RAB35 RAB3A RAB3D RAB3GAP1 RAB3GAP2 RAB43 RAB4A RAB4B RAB5A RAB5B RAB5C RAB5IF RAB6A RAB6B RAB6C RAB7A RAB8A RAB8B RAB9A RABAC1 RAC2 RACK1 RALA RALB RALY RAN RANBP2 RAP1A RAP1B RAP2B RAP2C RARS1 RASEF RBM39 RBM47 RCE1 RDH10 RDH11 RDH13 RDH14 REEP3 REEP4 REEP5 REEP6 RELL1 RER1 RETREG1 RETREG3 RETSAT RFT1 RHBDD1 RHBDD3 RHBDF2 RHEB RHOA RHOB RHOC RHOF RHOG RHOT1 RHOT2 RMDN2 RMDN3 RMND1 RNASE2 RNASE3 RNF128 RNF13 RNF135 RNF139 RNF170 RNF213 RNF5 RNPEP ROCK2 ROMO1 RP2 RPL10 RPL10A RPL11 RPL12 RPL13 RPL13A RPL14 RPL15 RPL17 RPL18 RPL18A RPL19 RPL21 RPL22 RPL23 RPL23A RPL24 RPL27 RPL27A RPL28 RPL29 RPL3 RPL30 RPL31 RPL32 RPL34 RPL35 RPL35A RPL36 RPL37A RPL4 RPL5 RPL6 RPL7 RPL7A RPL8 RPL9 RPLP1 RPLP2 RPN1 RPN2 RPS10 RPS11 RPS12 RPS13 RPS14 RPS15 RPS15A RPS16 RPS18 RPS19 RPS2 RPS20 RPS23 RPS24 RPS25 RPS27 RPS27L RPS3 RPS3A RPS4X RPS4Y1 RPS5 RPS6 RPS6KA1 RPS7 RPS8 RPS9 RPSA RRAS RRAS2 RRBP1 RSL1D1 RSPRY1 RTN3 RTN4 RTP4 RUSF1 RUVBL1 RUVBL2 S100A10 S100A11 S100A14 S100A16 S100A7 S100A8 S100A9 S100P SACK1B SACK1H SACM1L SAMHD1 SAMM50 SAR1A SAR1B SARAF SAYSD1 SCAMP1 SCAMP2 SCAMP3 SCAMP4 SCAP SCARB1 SCARB2 SCCPDH SCD SCFD1 SCIN SCO1 SCO2 SCP2 SCRIB SDC4 SDCBP SDCBP2 SDF4 SDHA SDHB SDHC SDHD SDR16C5 SEC11A SEC11C SEC22B SEC23A SEC24C SEC61B SEC61G SEC62 SEC63 SEL1L SEL1L3 SELENBP1 SELENOI SELENOK SELENOS SEMA6D SEPTIN7 SEPTIN9 SERAC1 SERBP1 SERINC3 SERPINA1 SERPINB1 SERPINB6 SERPINH1 SF3B1 SFN SFPQ SFT2D3 SFXN1 SFXN2 SFXN3 SFXN4 SFXN5 SGPL1 SGPP1 SGPP2 SHMT2 SI SIDT2 SIGIRR SLC10A7 SLC12A2 SLC12A6 SLC12A7 SLC12A9 SLC16A1 SLC16A3 SLC17A5 SLC1A1 SLC1A4 SLC1A5 SLC20A2 SLC22A5 SLC25A1 SLC25A10 SLC25A11 SLC25A12 SLC25A13 SLC25A15 SLC25A16 SLC25A19 SLC25A20 SLC25A22 SLC25A24 SLC25A25 SLC25A3 SLC25A33 SLC25A35 SLC25A4 SLC25A40 SLC25A44 SLC25A46 SLC25A5 SLC25A6 SLC26A2 SLC26A3 SLC26A6 SLC27A1 SLC27A2 SLC27A3 SLC27A4 SLC29A2 SLC2A1 SLC2A13 SLC30A1 SLC30A10 SLC30A5 SLC30A6 SLC30A7 SLC30A9 SLC33A1 SLC35B2 SLC35B3 SLC35C1 SLC35E1 SLC35F2 SLC35F6 SLC35H1 SLC37A1 SLC37A4 SLC38A7 SLC39A11 SLC39A14 SLC39A4 SLC39A5 SLC39A7 SLC3A1 SLC3A2 SLC44A1 SLC44A2 SLC44A3 SLC44A4 SLC45A3 SLC46A3 SLC4A1 SLC4A4 SLC4A7 SLC51A SLC51B SLC5A1 SLC5A6 SLC67A1 SLC67A2 SLC6A8 SLC6A9 SLC75A1 SLC7A1 SLC9A1 SLC9A2 SLC9A3 SLCO2A1 SLIRP SLMAP SMARCA2 SMARCA5 SMARCD2 SMC1A SMC3 SMIM20 SMPD2 SMPD3 SMPD4 SMPDL3B SNAP23 SNAP29 SND1 SNRNP200 SNRPD1 SNX13 SNX14 SNX4 SNX9 SOAT1 SOD1 SON SORL1 SORT1 SPCS2 SPCS3 SPG7 SPINT1 SPINT2 SPNS1 SPPL2A SPR SPRYD7 SPTA1 SPTAN1 SPTB SPTBN1 SPTLC1 SPTLC2 SPTLC3 SQLE SQOR SQSTM1 SRC SREBF2 SRI SRP14 SRP68 SRP72 SRPRA SRPRB SRSF1 SRSF2 SRSF3 SRSF7 SSBP1 SSR1 SSR3 SSR4 SSRP1 ST14 ST3GAL4 ST6GAL1 ST6GALNAC1 ST6GALNAC6 ST7 STAT1 STAT3 STBD1 STEAP1 STEAP3 STIM1 STIM2 STING1 STOM STOML2 STS STT3A STT3B STX12 STX18 STX19 STX3 STX4 STX5 STX6 STX7 STX8 STXBP2 STXBP3 STXBP5 STYK1 SUCLA2 SUCLG1 SUCLG2 SUGT1 SULT1A3 SULT1B1 SUN1 SUN2 SUPT16H SURF1 SURF4 SYNCRIP SYNE1 SYNE2 SYNE3 SYNGR2 SYNJ2BP SYPL1 SYTL2 TAGLN TAGLN2 TALDO1 TAP1 TAP2 TAPBP TAPBPL TAPT1 TARDBP TARS1 TBC1D10A TBC1D20 TBK1 TBL2 TBL3 TCIRG1 TCP1 TDP2 TECR TES TEX2 TEX264 TF TFF2 TFF3 TFRC TGFB1I1 TGOLN2 THEM6 THY1 TIMM17A TIMM17B TIMM21 TIMM22 TIMM29 TIMM44 TIMM50 TIMMDC1 TKT TLCD2 TLN1 TLR3 TM9SF1 TM9SF2 TM9SF3 TM9SF4 TMC4 TMC5 TMC6 TMCC1 TMCC3 TMCO1 TMED1 TMED10 TMED2 TMED3 TMED4 TMED5 TMED7 TMED9 TMEM106B TMEM109 TMEM11 TMEM115 TMEM120A TMEM120B TMEM125 TMEM126A TMEM126B TMEM128 TMEM131 TMEM135 TMEM141 TMEM143 TMEM14C TMEM160 TMEM161B TMEM165 TMEM167A TMEM168 TMEM177 TMEM181 TMEM184C TMEM192 TMEM205 TMEM209 TMEM214 TMEM223 TMEM230 TMEM238 TMEM242 TMEM245 TMEM256 TMEM258 TMEM259 TMEM33 TMEM38B TMEM43 TMEM45B TMEM54 TMEM59 TMEM62 TMEM63A TMEM63B TMEM65 TMEM68 TMEM70 TMEM87A TMEM87B TMEM94 TMEM97 TMIGD1 TMPO TMPPE TMPRSS2 TMPRSS4 TMT1A TMT1B TMTC3 TMUB1 TMUB2 TMX1 TMX2 TMX3 TMX4 TNPO1 TOMM20 TOMM22 TOMM40 TOMM40L TOMM5 TOMM6 TOMM7 TOMM70 TOP1 TOP2B TOR1A TOR1AIP1 TOR1AIP2 TOR2A TOR4A TP53I11 TPD52L2 TPI1 TPSG1 TRA2B TRABD TRABD2A TRAF2 TRAM1 TRAP1 TREX1 TRIM13 TRIM14 TRIM25 TRIM28 TRIM59 TRIQK TRPM4 TRPM6 TSPAN1 TSPAN13 TSPAN14 TSPAN15 TSPAN3 TSPAN31 TSPAN6 TSPAN8 TST TTC17 TTC38 TTN TTR TUBA1B TUBA1C TUBA4A TUBB TUBB4A TUBB4B TUBB6 TUBB8 TUFM TVP23B TXN TXNDC5 TXNIP U2AF2 UBA1 UBAC2 UBE2J1 UBE2J2 UBE2V1 UBE3A UBIAD1 UBL3 UBR4 UBXN4 UFL1 UFSP2 UGDH UGGT1 UGP2 UGT2A1 UGT2A3 UGT2B7 UGT8 UNC45A UNC93B1 UQCC1 UQCC2 UQCC3 UQCC4 UQCR10 UQCRB UQCRC1 UQCRC2 UQCRH UQCRQ USE1 USH1C USO1 USP30 USP33 USP5 USP9X UTRN VAMP2 VAMP3 VAMP4 VAMP7 VAMP8 VANGL1 VAPA VAPB VARS1 VASP VAT1 VCL VCP VDAC1 VDAC2 VDAC3 VEZT VIL1 VILL VIM VIPR1 VKORC1 VKORC1L1 VMA12 VPS13A VPS13C VPS35 VPS45 VPS4B VRK2 VSIG10 VSIG2 VTA1 VTI1A VTI1B VTN VWA8 WARS1 WDR1 WDR83OS WFS1 WLS XK XPNPEP2 XPO1 XRCC5 XRCC6 XXYLT1 XYLT1 YARS2 YBX1 YIF1A YIPF3 YIPF4 YIPF5 YKT6 YME1L1 YWHAB YWHAE YWHAH YWHAQ YWHAZ ZC3HAV1 ZDHHC13 ZDHHC20 ZDHHC3 ZDHHC4 ZDHHC5 ZDHHC6 ZFPL1 ZG16 ZMPSTE24 ZNF473 ZZEF1

Column: supp_M114.040204_mcp.M114.040204-1.xlsx-Table_S2-Unnamed_1
Caption: Supplemental Data
Genes (1651): A1BG AAAS ABCB1 ABCB6 ABCB7 ABCB8 ABCC1 ABCC10 ABCC12 ABCC3 ABCC4 ABCD3 ABCD4 ABCE1 ABCG2 ABHD12 ABHD16A ABHD17C ABHD3 ABO ACAA1 ACAA2 ACAD9 ACADS ACADVL ACAT1 ACBD5 ACLY ACO2 ACOX1 ACP2 ACP3 ACSF2 ACSL1 ACSL3 ACSL4 ACSL5 ACTC1 ACTG1 ACTN1 ACTN4 ACTR1A ACTR2 ACTR3 ACVR2A ADAM10 ADAM9 ADAR ADCK1 ADCK5 ADD3 ADH1C ADH5 ADPGK AFG3L2 AGK AGPAT1 AGPAT2 AGPAT3 AGPS AGR2 AHNAK AIFM1 AK2 AKAP1 AKAP7 ALCAM ALDH18A1 ALDH1A1 ALDH1B1 ALDH2 ALDH3A2 ALDH5A1 ALDH6A1 ALDH9A1 ALDOA ALG1 ALG11 ALG12 ALG2 ALG3 ALG5 ALG6 ALG9 ALOX5AP ALPI AMFR ANKFY1 ANKRD22 ANO10 ANO9 ANPEP ANTXR2 ANXA1 ANXA11 ANXA13 ANXA3 ANXA4 ANXA5 ANXA6 AOC3 AP1B1 AP1M2 AP2B1 AP2M1 AP3B1 AP3D1 APMAP APOA1 APOB APOL2 APOO APOOL APP APPL2 APRT ARCN1 ARF4 ARF5 ARFRP1 ARHGAP1 ARHGDIA ARHGEF10L ARL1 ARL15 ARL6IP5 ARL8A ARL8B ARMC1 ARMC10 ARMCX3 ARPC2 ARPC4 ARSD ARSL ASPH ATAD1 ATAD3A ATAD3B ATIC ATL1 ATL2 ATL3 ATP10B ATP11B ATP11C ATP13A1 ATP13A3 ATP1A1 ATP1B1 ATP1B3 ATP2A2 ATP2A3 ATP2B1 ATP2B3 ATP2B4 ATP2C1 ATP2C2 ATP5F1A ATP5F1B ATP5F1C ATP5ME ATP5MF ATP5MG ATP5MK ATP5PB ATP5PD ATP5PO ATP6AP1 ATP6V0A1 ATP6V0D1 ATP6V1H ATP7A ATP8A1 ATP8B1 ATP9A AUP1 B2M B3GALT5 B3GNT3 B3GNT6 B3GNT7 B4GALNT2 B4GALNT3 B4GALT4 BAK1 BAX BCAP29 BCAP31 BCAS1 BCL2L13 BCS1L BDH1 BET1 BLTP1 BLTP2 BNIP1 BPNT2 BRI3BP BSG BTN3A3 BTNL8 C1QBP C3 C6orf89 CA1 CA12 CA2 CA4 CACFD1 CAD CALM1 CALML5 CALR CAMK2D CAND1 CANT1 CANX CAP1 CAPN1 CAPN2 CAPN5 CAPZA1 CAPZB CARD19 CASD1 CASP14 CAT CBR1 CCDC47 CCDC51 CCDC90B CCT2 CCT3 CCT4 CCT5 CCT6A CCT7 CCT8 CD151 CD177 CD36 CD44 CD46 CD47 CD55 CD59 CD63 CD74 CD81 CD9 CDC42 CDC50A CDC50B CDCP1 CDH1 CDH17 CDHR5 CDIPT CDKAL1 CDS1 CDS2 CEACAM1 CEACAM5 CEACAM6 CEACAM7 CELA3A CEMIP2 CENPV CEPT1 CERS2 CERS6 CES2 CFL1 CFTR CHCHD3 CHDH CHMP4B CHPT1 CHST5 CISD1 CISD2 CISD3 CKAP4 CKB CKMT1A CLCA1 CLCA4 CLCC1 CLCN2 CLDN3 CLDN7 CLIC1 CLN8 CLPTM1 CLPTM1L CLRN3 CLTC CMAS CMPK1 CNDP2 CNEP1R1 CNNM2 CNNM3 CNNM4 CNP COA1 COA3 COL17A1 COL1A1 COL4A1 COL4A2 COL6A1 COL6A2 COL6A3 COMT COMTD1 COPA COPB1 COPB2 COPG1 COQ8A COX10 COX11 COX15 COX17 COX18 COX20 COX4I1 COX5A COX5B COX6B1 COX6C COX7A2 COX7A2L COX7C COXFA4 COXFA4L3 CPD CPM CPNE3 CPT1A CPT2 CRELD1 CRLS1 CS CSE1L CTNNA1 CTNNB1 CTNND1 CTSB CTSD CUX1 CUZD1 CWH43 CXADR CYB561 CYB561D2 CYB5A CYB5B CYB5R1 CYB5R3 CYBB CYC1 CYCS CYP20A1 CYP27A1 CYP2J2 CYP2S1 CYP3A5 CYP4F11 CYP4F12 CYP4F2 CYP51A1 DAD1 DAGLB DARS1 DCAKD DCD DDOST DDRGK1 DDX17 DDX21 DDX28 DDX39B DDX5 DDX60 DECR1 DERL1 DERL2 DES DGAT1 DGLUCY DHCR24 DHCR7 DHODH DHRS1 DHRS3 DHRS7 DHRS7B DHRS9 DHRSX DHX15 DHX9 DIPK2A DLAT DLD DLST DMBT1 DNAJA2 DNAJB12 DNAJB14 DNAJC1 DNAJC11 DNAJC13 DNAJC16 DNAJC19 DNAJC25 DNAJC30 DNAJC5 DNM2 DOP1B DPM1 DPM3 DPP4 DPY19L1 DPY19L4 DRG1 DSC1 DSC2 DSG1 DSG2 DSP DSTN DYNC1H1 DYNLL1 EBP ECE1 ECH1 ECHS1 ECSIT EEF1G EEF2 EFCAB14 EFNB1 EFTUD2 EGFR EHD1 EHD2 EHD4 EHHADH EI24 EIF2AK3 EIF3A EIF3C EIF3E EIF3L EIF4A3 EIF4G1 ELAPOR1 ELMOD2 ELOVL1 ELOVL7 EMC1 EMC3 EMC4 EMC6 EMC7 EMD ENDOD1 ENO1 ENPP3 ENTPD5 ENTPD6 EPB41L2 EPB42 EPCAM EPHB2 EPHX1 EPHX2 EPPK1 EPRS1 EPS8L3 EPX ERAP1 ERBB2 ERGIC1 ERGIC2 ERGIC3 ERLIN1 ERLIN2 ERMP1 ERN2 ERP44 ESYT1 ESYT2 ETFA ETFB ETFDH ETHE1 ETNK1 EWSR1 EXD2 EXOG EZR F11R FA2H FAAH FABP1 FABP5 FAF2 FAM120A FAM162A FAM177A1 FAM20B FAM234A FAM3A FAM3C FAM3D FAR1 FAR2 FARSA FARSB FAS FASN FASTKD4 FAT1 FBL FBLIM1 FBN1 FCGBP FCGRT FDFT1 FDXR FER1L6 FERMT1 FGA FGB FGG FH FHL1 FITM2 FKBP11 FKBP8 FLII FLNA FLNB FLOT1 FLOT2 FLVCR1 FMO4 FMO5 FN1 FNDC3A FNDC3B FRK FRRS1 FTH1 FTSJ3 FUNDC2 FUT6 FXYD3 GAA GAL3ST2 GALNT1 GALNT10 GALNT12 GALNT2 GALNT3 GALNT4 GALNT5 GALNT7 GALNT8 GANAB GAPDH GCG GCN1 GCNT3 GDAP1 GDE1 GDI2 GDPD1 GFPT1 GGT6 GHDC GHITM GLCE GLG1 GLIPR2 GMDS GNA11 GNA13 GNAI1 GNAI2 GNAI3 GNAQ GNAS GNB1 GNB2 GNG12 GNG2 GNG5 GNPAT GNPTAB GOLGA5 GOLGA7 GOLGB1 GOLIM4 GOLM1 GOLM2 GOLT1B GOSR1 GOSR2 GOT1 GOT2 GP2 GPA33 GPAA1 GPD1L GPD2 GPI GPR107 GPRC5A GRAMD4 GSN GSTK1 GSTP1 GTPBP1 GTPBP6 GUCY2C GYS1 H1-0 H1-2 H1-3 H1-4 H1-5 H4C1 HACD3 HACL2 HADH HADHA HADHB HBA1 HBB HCCS HEPH HERPUD1 HIBCH HIGD1A HK1 HK2 HLA-A HLA-B HLA-C HLA-DMB HLA-DRA HLA-DRB1 HLA-E HLA-F HLA-G HM13 HMGCS2 HMOX1 HMOX2 HNRNPA2B1 HNRNPD HNRNPF HNRNPK HNRNPL HNRNPM HNRNPR HNRNPU HNRNPUL2 HP1BP3 HS2ST1 HSD11B2 HSD17B10 HSD17B11 HSD17B12 HSD17B2 HSD17B4 HSD17B7 HSDL2 HSP90AA1 HSP90AB1 HSP90B1 HSPA1A HSPA2 HSPA5 HSPA8 HSPA9 HSPB1 HSPD1 HSPG2 HTATIP2 HTT HYOU1 IARS2 ICMT IDH1 IDH2 IDH3A IDH3B IFI27 IFNGR1 IGF2R ILF3 ILK IMMT INF2 INSR IQGAP1 IQGAP2 ITFG1 ITGA1 ITGA2 ITGA3 ITGA6 ITGAV ITGB1 ITGB2 ITGB4 ITGB5 ITGB6 ITLN1 ITM2B ITM2C ITPR2 ITPR3 IVD IYD JAGN1 JAK1 JCHAIN JUP KCNK5 KDSR KHDRBS1 KIAA0319L KIAA2013 KIDINS220 KIF13B KIF5B KPNB1 KPRP KRAS KRT1 KRT18 KRT6B KRTCAP2 KRTCAP3 KTN1 LAMB2 LAMC1 LAMP1 LAMP2 LAMTOR1 LBR LCLAT1 LCP1 LDHA LDHB LEMD2 LEMD3 LETM1 LGALS1 LGALS3 LGALS3BP LGALS4 LGALS9 LIMA1 LMAN1 LMAN2 LMAN2L LMBRD2 LMF2 LMNA LMNB1 LMNB2 LNPEP LONP1 LPCAT2 LPCAT3 LPCAT4 LPGAT1 LPP LRBA LRP1 LRPPRC LRRC59 LRRC8D LSR LSS LY75 LYN M6PR MACROH2A1 MAGT1 MAL2 MAN1A1 MAN1A2 MAN1B1 MAN2A1 MANBAL MAOA MAOB MAPK3 MARCHF6 MARCKS MARCKSL1 MATR3 MBOAT1 MBOAT2 MBOAT7 MCCC2 MCTP2 MCU MCUB MDH2 MEP1A MFF MFN1 MFN2 MGAT1 MGAT2 MGAT4B MGAT5 MGST1 MGST2 MGST3 MIA2 MIA3 MICAL2 MICOS10 MICU1 MICU2 MIMS1 MISP MLEC MME MMGT1 MMUT MOGAT2 MOGAT3 MOGS MON2 MOSPD2 MPC2 MPDU1 MPZL1 MRPL11 MRPL13 MRPL15 MRPL16 MRPL2 MRPL21 MRPL28 MRPL34 MRPL4 MRPL43 MRPL44 MRPL47 MRPS14 MRPS15 MRPS17 MRPS22 MRPS34 MRPS5 MRPS7 MRS2 MST1R MT-ATP8 MT-CO2 MT-ND1 MT-ND4 MT-ND5 MTARC1 MTARC2 MTCH1 MTCH2 MTDH MTFP1 MTHFD1 MTX1 MUC1 MUC12 MUC13 MUC2 MUC4 MUC5B MUL1 MVP MYH11 MYH14 MYH9 MYL6 MYO15B MYO18A MYO19 MYO1A MYO1B MYO1C MYO1D MYO1E MYO5B MYO5C MYO6 MYO7B MYOF MYORG NAALADL2 NAMPT NAPA NBAS NCBP1 NCEH1 NCLN NCSTN NDC1 NDRG1 NDRG2 NDUFA10 NDUFA11 NDUFA12 NDUFA13 NDUFA7 NDUFA8 NDUFA9 NDUFAB1 NDUFAF2 NDUFAF4 NDUFB1 NDUFB10 NDUFB11 NDUFB3 NDUFB5 NDUFB6 NDUFB7 NDUFB8 NDUFB9 NDUFC2 NDUFS1 NDUFS2 NDUFS3 NDUFS7 NDUFS8 NDUFV1 NECTIN2 NFXL1 NHERF1 NIBAN2 NLRX1 NME3 NNT NOMO1 NOP56 NOP58 NOX1 NPC1 NPM1 NPTN NRAS NSDHL NSF NSUN6 NT5C3A NUBPL NUCB1 NUCLEOLIN NUMA1 NUP133 NUP155 NUP160 NUP205 NUP210 NXPE1 NXPE4 OCIAD1 OCIAD2 OCLN ODR4 OGDH OGFOD3 OLFM4 OMA1 OPA1 ORMDL3 OSBP OSBPL8 OSTC OTOP2 OXA1L OXSR1 P2RX4 P4HB PAICS PAM16 PAPSS2 PARP1 PARP4 PBXIP1 PCBP1 PCCA PCCB PCDH1 PCK2 PCYOX1 PDCD11 PDCD4 PDCD6IP PDF PDHA1 PDHB PDHX PDIA3 PDIA4 PDIA6 PDXDC1 PEX1 PEX11B PEX13 PEX14 PEX26 PEX3 PEX6 PFKL PFN1 PGAM1 PGAM5 PGAP1 PGAP4 PGK1 PGM1 PGRMC1 PGRMC2 PHB1 PHB2 PICALM PIGG PIGK PIGN PIGO PIGR PIGS PIGU PIP4P1 PKM PKP2 PKP3 PLD1 PLEC PLGRKT PLIN3 PLP2 PLPP2 PLS1 PLSCR1 PLXNA2 PLXNB2 PNKD PNPLA6 POF1B POLR2A PON2 POR PPA2 PPIA PPIB PPP2R1A PRAF2 PRDX1 PRDX3 PRDX5 PRDX6 PREB PRG2 PRG3 PRKAA1 PRKAR2A PRKCD PRKDC PROM1 PROM2 PRPF6 PRPF8 PRSS8 PRXL2A PSEN1 PSMA5 PSMA6 PSMC2 PSMC5 PSMC6 PSME1 PTBP1 PTCD3 PTGFRN PTGS1 PTP4A1 PTPMT1 PTPN1 PTPRC PTPRF PTPRH PTPRJ PTRH2 PTTG1IP PVR PYCR2 PYGB QSOX1 QSOX2 RAB10 RAB12 RAB13 RAB14 RAB18 RAB19 RAB1A RAB20 RAB21 RAB22A RAB24 RAB25 RAB27A RAB27B RAB29 RAB2A RAB32 RAB35 RAB3A RAB3D RAB3GAP1 RAB3GAP2 RAB43 RAB4B RAB5A RAB5B RAB5C RAB5IF RAB6A RAB7A RAB8A RAB8B RAB9A RABAC1 RAC2 RACK1 RALA RALB RAN RANBP2 RAP1A RAP1B RAP2B RAP2C RARS1 RASEF RBM39 RCE1 RDH10 RDH11 RDH13 RDH14 REEP4 REEP5 RELL1 RER1 RETREG3 RETSAT RHOA RHOC RHOF RHOG RHOT1 RHOT2 RMDN2 RMDN3 RMND1 RNASE3 RNF170 RNF5 ROMO1 RP2 RPL10 RPL10A RPL11 RPL12 RPL13 RPL13A RPL14 RPL15 RPL17 RPL18 RPL18A RPL19 RPL21 RPL22 RPL23 RPL23A RPL24 RPL27 RPL27A RPL28 RPL3 RPL30 RPL31 RPL32 RPL34 RPL36 RPL37A RPL4 RPL5 RPL6 RPL7 RPL7A RPL8 RPL9 RPLP1 RPLP2 RPN1 RPN2 RPS11 RPS12 RPS13 RPS14 RPS16 RPS18 RPS2 RPS20 RPS23 RPS24 RPS25 RPS27 RPS27L RPS3 RPS3A RPS4X RPS4Y1 RPS5 RPS6 RPS6KA1 RPS7 RPS8 RPS9 RRAS RRAS2 RRBP1 RSL1D1 RTN3 RTN4 RUSF1 S100A11 S100A14 S100A16 S100A7 S100A8 S100A9 SACM1L SAMHD1 SAMM50 SAR1A SAR1B SARAF SCAMP1 SCAMP2 SCAMP3 SCAMP4 SCAP SCARB1 SCARB2 SCCPDH SCFD1 SCO1 SCO2 SCP2 SCRIB SDC4 SDCBP SDCBP2 SDF4 SDHA SDHC SDHD SEC11A SEC11C SEC22B SEC24C SEC61B SEC61G SEC62 SEC63 SEL1L SEL1L3 SELENBP1 SELENOI SELENOK SELENOS SEPTIN9 SERAC1 SERBP1 SERINC3 SERPINA1 SERPINB1 SERPINH1 SF3B1 SFN SFT2D3 SFXN1 SFXN2 SFXN3 SFXN4 SFXN5 SGPL1 SGPP1 SHMT2 SI SIGIRR SLC12A2 SLC12A6 SLC12A7 SLC12A9 SLC16A1 SLC16A3 SLC17A5 SLC1A1 SLC1A4 SLC1A5 SLC20A2 SLC25A1 SLC25A10 SLC25A11 SLC25A12 SLC25A13 SLC25A15 SLC25A20 SLC25A22 SLC25A24 SLC25A25 SLC25A3 SLC25A35 SLC25A4 SLC25A40 SLC25A5 SLC25A6 SLC26A2 SLC26A3 SLC27A2 SLC27A4 SLC2A1 SLC30A10 SLC30A5 SLC30A7 SLC30A9 SLC33A1 SLC35B2 SLC35B3 SLC37A4 SLC39A11 SLC39A14 SLC39A4 SLC39A7 SLC3A2 SLC44A1 SLC44A2 SLC44A3 SLC44A4 SLC4A1 SLC4A4 SLC4A7 SLC51A SLC51B SLC5A1 SLC67A1 SLC67A2 SLC6A9 SLC9A1 SLC9A2 SLC9A3 SLCO2A1 SLIRP SLMAP SMARCA5 SMIM20 SMPD2 SMPD3 SMPD4 SMPDL3B SNAP23 SND1 SNRNP200 SNX13 SNX9 SOAT1 SORL1 SPCS2 SPCS3 SPG7 SPINT1 SPINT2 SPPL2A SPRYD7 SPTAN1 SPTBN1 SPTLC1 SPTLC2 SQLE SQOR SRC SRP14 SRP68 SRPRA SRPRB SRSF3 SRSF7 SSR1 SSR3 SSR4 SSRP1 ST14 ST3GAL4 ST6GALNAC1 ST6GALNAC6 ST7 STAT1 STAT3 STBD1 STEAP3 STIM1 STING1 STOM STOML2 STT3A STT3B STX12 STX18 STX19 STX3 STX4 STX5 STX7 STX8 STXBP2 SUCLA2 SUCLG1 SUCLG2 SUGT1 SULT1B1 SUN1 SUN2 SURF1 SURF4 SYNE1 SYNE2 SYNGR2 SYNJ2BP SYPL1 TALDO1 TAP1 TAP2 TAPBP TAPBPL TAPT1 TBL2 TCIRG1 TCP1 TECR TEX2 TEX264 TF TFF3 TFRC TGOLN2 THEM6 THY1 TIMM17B TIMM21 TIMM22 TIMM29 TIMM44 TIMM50 TIMMDC1 TKT TLN1 TLR3 TM9SF1 TM9SF2 TM9SF3 TM9SF4 TMC4 TMCC3 TMCO1 TMED1 TMED10 TMED2 TMED3 TMED4 TMED5 TMED7 TMED9 TMEM106B TMEM109 TMEM11 TMEM115 TMEM120A TMEM125 TMEM126A TMEM126B TMEM131 TMEM135 TMEM14C TMEM165 TMEM168 TMEM181 TMEM192 TMEM205 TMEM209 TMEM214 TMEM223 TMEM230 TMEM245 TMEM256 TMEM258 TMEM38B TMEM43 TMEM59 TMEM63A TMEM63B TMEM65 TMEM70 TMEM87A TMEM87B TMPO TMPPE TMPRSS2 TMPRSS4 TMT1A TMT1B TMTC3 TMUB1 TMX1 TMX2 TMX3 TMX4 TOMM20 TOMM22 TOMM40 TOMM6 TOMM70 TOP2B TOR1AIP1 TOR1AIP2 TOR4A TP53I11 TPI1 TRABD TRAP1 TREX1 TRIM25 TRIM28 TRIQK TRPM4 TSPAN1 TSPAN13 TSPAN14 TSPAN15 TSPAN3 TSPAN6 TSPAN8 TST TUBA1B TUBA1C TUBA4A TUBB TUBB4B TUFM TVP23B TXN UBA1 UBAC2 UBIAD1 UBL3 UBXN4 UFL1 UGDH UGGT1 UGP2 UGT2A3 UGT8 UNC45A UQCR10 UQCRB UQCRC1 UQCRC2 UQCRH UQCRQ USE1 USO1 USP30 VAMP3 VAMP8 VAPA VAPB VARS1 VASP VAT1 VCL VCP VDAC1 VDAC2 VDAC3 VIL1 VILL VIM VIPR1 VMA12 VPS13A VPS13C VPS45 VRK2 VSIG2 VTA1 VTI1A VTI1B VTN VWA8 WARS1 WDR1 WDR83OS XK XPNPEP2 XRCC6 YARS2 YIPF3 YIPF4 YIPF5 YKT6 YME1L1 YWHAB YWHAE YWHAH YWHAZ ZC3HAV1 ZDHHC13 ZDHHC20 ZDHHC3 ZDHHC6 ZG16 ZMPSTE24 ZNF473 ZZEF1

Column: supp_M114.040204_mcp.M114.040204-1.xlsx-Table_S3-Unnamed_3
Caption: Supplemental Data
Genes (9): HLA-A HLA-B HLA-C HLA-DMB HLA-DRA HLA-DRB1 HLA-E HLA-F HLA-G
